Paper: PMC8964272
Source: Rummagene, which extracts columns of genes from supplementary tables. Genes are given as human symbols even where the study used another organism, and not in the table's order.

Column: 10-1055-a-1655-9500.nxml--Unnamed_14
Genes (7): CYP2C19, CYP2D6, HLA-A, HLA-B, SLCO1B1, TPMT, VKORC1
